Gene lists read by software from the paper's tables and supplementary files (Rummagene). Names were converted to human gene symbols, whatever the organism studied; row order is not kept.

Genes (19): NR1D1 NR1D2 NR1H2 NR1H3 NR1H4 NR1I2 NR1I3 PPARA PPARD PPARG RARA RARB RARG RORA RORB RORC THRA THRB VDR
Column: 41467_2024_49493_MOESM6_ESM.xlsx-NR1_CG_set_information-Main_NR_target

Paper: PMC11189487
